Paper: PMC4467098
Gene lists read by software from the paper's tables and supplementary files (Rummagene). Names were converted to human gene symbols, whatever the organism studied; row order is not kept.

Column: oncotarget-06-4553.nxml--Mutated_Gene
Caption: Mutations in Cancer (COSMIC) database reveals that most pancreatic cancers harbor somatic mutations (Table **2**)  Most common mutated genes of pancreatic ductal carcinoma in COSMIC database*KRASTP53CDKN2ASMAD4ARID1AMLL3PIK3CAMAP2K4ATMACVR1BBRAFAPCSF3B1STK11/LKB1FBXW7SMARCA4ARID2CREBBPRNF43EP300ERBB2***
Genes (19): CDKN2A ATM MAP2K4 ARID2 RNF43 EP300 FBXW7 BRAF SMAD4 SMARCA4 ARID1A CREBBP ACVR1B KMT2C KRAS PIK3CA SF3B1 TP53 APC
